Source: Rummagene, which extracts columns of genes from supplementary tables. Genes are given as human symbols even where the study used another organism, and not in the table's order.

Genes (6): BAG6, C6orf47, CLIC1, GPANK1, MSH5, PRB3
Column: microorganisms-09-00725.nxml--Unnamed_10
Caption: (1.5%). Other allele profiles (ST) were represented with less than 1% of the total. (**Table 4**)  Identified multi-locus sequence typing (MLST) gene sequences allele profiles per number of isolates and eBURST (Based Upon Related Sequence Types) classificationG6singleG4G3G7G1G2G5

Paper: PMC8066051
